Paper: PMC3920976
Gene lists read by software from the paper's tables and supplementary files (Rummagene). Names were converted to human gene symbols, whatever the organism studied; row order is not kept.

Column: AD2014-203435.nxml--Gene_region
Caption: there are seven genetic regions captured by at least one test in both datasets (**Table 4**)  Summary of regions with evidence for selection on both the HapMap and HGDP populationsiHSMax −log⁡(Q)PTPN22TNFSF4TET3, DGUOKTNIP1UHRF1BP1BLKITGAM
Genes (6): BLK BLTP3A ITGAM PTPN22 TNFSF4 TNIP1
